Gene lists read by software from the paper's tables and supplementary files (Rummagene). Names were converted to human gene symbols, whatever the organism studied; row order is not kept.

Genes (93): ANXA1 ANXA2 ART3 ART4 BCKDHA C1R CALM1 CBL CD247 CD79A CDK2 CDK7 CHRND CRK CTNNB1 DCX DDR1 DYRK1A EFS EGFR ENO2 ENPEP EPB41 EPHA1 EPHA2 EPHA4 EPHA7 EPHB1 EPHB4 EPOR ERBB2 ERBB4 FABP3 FER FES FGFR1 FGFR2 FGFR3 FLT1 FLT4 FRK INSR JAK1 JAK2 KDR KRT6B KRT8 LAT LCK MAPK1 MAPK10 MAPK12 MAPK14 MAPK7 MBP MET MST1R NCF1 NTRK1 NTRK2 PDGFRB PDHA2 PDPK1 PECAM1 PGR PIK3R1 PLCG1 PPP2CB PRPH PRRX2 PTK2 PTK2B PTPN11 PXN RAF1 RASA1 RB1 RBL2 RET SLC34A1 SLC4A1 STAT1 STAT3 STAT4 STAT5A STAT6 SYK TEC TNNT1 TYRO3 VCL ZAP70 ZBTB16
Column: Data_Sheet_1.docx-4-symbol
Caption: 6.1.42.1, PamGene International BV. A complete list of phosphopeptides on PamChip is depicted in **Supplementary Table S5**  Click here for additional data file

Genes (10): CD79A CDK2 ENO2 FER FRK KDR LAT PECAM1 PTK2B PXN
Column: fbioe-08-565901.nxml--Symbol
Caption: residues with differential phosphorylation that were found as capable of interacting with other domains. **Table 4**  Interactions predicted with NetworKIN for the spots detected with OsteoBLASTEPHA2EPHA7FESFRKKDRZAP70

Genes (6): EPHA2 EPHA7 FES FRK KDR ZAP70
Column: fbioe-08-565901.nxml--DAA_pred

Paper: PMC7578266
